Paper: PMC7684759
Gene lists read by software from the paper's tables and supplementary files (Rummagene). Names were converted to human gene symbols, whatever the organism studied; row order is not kept.

Column: 13072_2020_372_MOESM2_ESM.xlsx-Sheet1-Unnamed_3
Caption: A total of 47**2**  Additional file 2: Table S1. Top 100 discordant CpG sites between MC-seq and EPIC array (Δβ = 0.1 ~ 0.4)
Genes (37): RTRAF, C1GALT1, MYBPHL, EIPR1, CCDC57, GRK7, CHST6, TBCD, SLC25A37, JAKMIP3, KIAA2013, SUCLG1, RBFOX3, ASPNAT, PEAK1, TEX30, IL20RA, KCTD2, DLGAP2, ANKFY1, MAST3, DOCK1, MRAS, C2orf68, TTC28, NAB1, SLFN12L, TMEM18, IGLON5, SLC7A1, ZNF487, PGLS, MOB3C, PPP1R14B, INPP5A, CACNA1B, SGSH
